Paper: PMC5164938
Gene lists read by software from the paper's tables and supplementary files (Rummagene). Names were converted to human gene symbols, whatever the organism studied; row order is not kept.

Column: NIHMS69788-supplement-Table_SI2.xlsx-Table_SI2-3-I-Table_SI2_3-I_A_subset_of_positive_selection_findings
Caption: scans (Methods), and find some candidate loci that replicate previously known and functionally-supported findings (**SI2:3.3.4-I**)
Genes (15): LYPD3, FLNB, PCDH15, PPARA, CSMD1, ZNF646, GANC, TTN, PLCB2, PKDREJ, POU2F3, FADS2, TMEM216, B9D1, MYO18B

Column: NIHMS69788-supplement-Table_SI2.xlsx-Table_SI2-3_1_1-III-Table_SI2_3_1_1-III_Genes_reported_to_be_associated_with_pigmentation_in_GWAS_studies
Caption: scans (Methods), and find some candidate loci that replicate previously known and functionally-supported findings (**SI2:3.3.4-I**)
Genes (35): TPCN2, TYRP1, CALCOCO1, EGFR, M6PR, GRM5, DLGAP1, ZNF18, SLC24A4, PRDM15, VASH2, KIF26A, OBSCN, DNAH9, OCA2, EDNRB, OPRM1, RABGGTA, KLRG1, TYR, MC1R, EXOC2, SLC45A2, APBA2, RBP1, YPEL5, ASIP, SLC24A5, PPARGC1B, LYST, KITLG, HERC2, PLEKHA5, IRF4, BNC2

Column: NIHMS69788-supplement-Table_SI2.xlsx-Table_SI2-3_3_1-I-Unnamed_2
Caption: scans (Methods), and find some candidate loci that replicate previously known and functionally-supported findings (**SI2:3.3.4-I**)
Genes (48): KANK1, IGLL5, SNTG2, JPH3, GRM6, TRIML1, NECAB2, ADAMTS17, SORCS2, HLA-A, DOK7, PDE1C, GALNT9, CNTN4, CDYL2, CDH13, SUZ12, PRR5-ARHGAP8, LUZP2, WNT7B, RBFOX3, NLRP5, SNX29, PGPEP1L, DHRS2, CRPPA, HLA-DPA1, ARHGAP8, SGCZ, LY86, RBFOX1, PSORS1C1, NXN, TTC39B, TEKT5, CSMD1, ENTREP2, WWOX, MUC22, MYOM2, PIEZO1, MICA, FMN1, HLA-C, SLC38A8, TRPM1, DEFB1, ZNF695

Column: NIHMS69788-supplement-Table_SI2.xlsx-Table_SI2-3_3_1-I-Unnamed_4
Caption: scans (Methods), and find some candidate loci that replicate previously known and functionally-supported findings (**SI2:3.3.4-I**)
Genes (49): PGPEP1L, HLA-C, PCDH15, CSMD1, RBFOX1, CDH13, HLA-G, CHRNB3, SCD5, ZNF695, MUC22, CCDC146, TRIML1, PRR5-ARHGAP8, DOCK1, JPH3, NECAB2, CDYL2, BTNL2, MICB, COL5A1, SNTG2, SNX29, SLC38A8, LAMA1, C6orf15, ADARB2, ARHGAP8, NCMAP, MICA, WNT7B, SLC22A23, ABO, TMPRSS13, GALNS, CDH4, PSORS1C1, NLRP5, WWOX, LY86, MYOM2, HLA-A, DYNC2H1, KANK1, HLA-B, GRIN2A, HLA-DPA1, MTUS1, PKD1L2

Column: NIHMS69788-supplement-Table_SI2.xlsx-Table_SI2-3_3_1-I-Unnamed_6
Caption: scans (Methods), and find some candidate loci that replicate previously known and functionally-supported findings (**SI2:3.3.4-I**)
Genes (49): HLA-B, HLA-A, PSORS1C1, CDH13, ARHGAP8, RBFOX1, PCDH15, SNTG2, SUZ12, BTNL2, CHRNB3, MICA, PTPRD, SNX29, AKR1E2, PDE1C, HLA-C, ATP2C2, ADAMTSL2, IGLL5, ABO, SH3RF3, GRM6, WWOX, MTUS1, NXN, LUZP2, MYOM2, PGPEP1L, APIP, TRIML1, PRR5-ARHGAP8, CSMD1, PRSS57, NECAB2, C6orf15, STK32A, SLC38A8, LY86, GRIN2A, PKD1L2, KANK1, DYNC2H1, JPH3, SDK1, SULT6B1, MUC22, MICB, NLRP5

Column: NIHMS69788-supplement-Table_SI2.xlsx-Table_SI2-3_3_1-I-Unnamed_8
Caption: scans (Methods), and find some candidate loci that replicate previously known and functionally-supported findings (**SI2:3.3.4-I**)
Genes (48): PSORS1C1, STK32A, CHRNB3, SUZ12, TAFA5, WNT7B, ARHGAP8, CDH13, ABO, HLA-C, NLRP5, AKR1E2, UMODL1, NECAB2, HLA-A, TRIML1, GRM6, MUC22, RBFOX1, SNX29, GJB6, SNX25, PGPEP1L, ATP2C2, PRR5-ARHGAP8, PDE1C, SLC6A12, HLA-DPA1, MYOM2, FHIT, PKD1L2, LY86, SGCZ, CFAP46, PCDH15, HLA-B, NXN, ZNF354B, DYNC2H1, INPP5D, WWOX, SNTG2, KANK1, LUZP2, MICA, MTUS1, MICB, CSMD1

Column: NIHMS69788-supplement-Table_SI2.xlsx-Table_SI2-3_3_1-I-Unnamed_10
Caption: scans (Methods), and find some candidate loci that replicate previously known and functionally-supported findings (**SI2:3.3.4-I**)
Genes (50): MUC22, HLA-DPA1, C6orf15, SH3RF3, MTUS1, GRM6, NXN, PKD1L2, MYOM2, CHRNB3, LY86, ABO, KANK1, HLA-A, CDYL2, ZNF695, SGCZ, HLA-C, NLRP5, FHIT, ATP2C2, STK32A, WWOX, PRR5-ARHGAP8, SNX29, RBFOX1, PGPEP1L, PCDH15, CPE, NECAB2, OLFM1, HLA-B, TAFA5, SNTG2, PDE1C, PTPRD, LTBP1, FMN1, PSORS1C1, TRIML1, AKR1E2, CNTN5, CSMD1, SLC6A12, MICB, CDSN, MICA, ARHGAP8, BTNL2, WNT7B

Column: NIHMS69788-supplement-Table_SI2.xlsx-Table_SI2-3_3_1-I-Unnamed_12
Caption: scans (Methods), and find some candidate loci that replicate previously known and functionally-supported findings (**SI2:3.3.4-I**)
Genes (49): ATP2C2, ADAMTS17, HLA-A, TMEM128, MYO16, RBFOX1, SUZ12, MYOM2, APIP, SGCZ, SNTG2, CSMD1, PRR5-ARHGAP8, ARHGAP8, LY86, SLC38A8, PCDH15, KANK1, PGPEP1L, CES5A, LUZP2, CRISPLD2, MCPH1, CDSN, NLRP5, NTN4, CNTN5, ABO, PSORS1C1, BTNL2, NECAB2, CPE, HLA-C, C6orf15, TRIML1, CDH13, GRM6, MICB, SNX29, PDE1C, MICA, LILRA2, HLA-DPA1, CHRNB3, MUC22, PKD1L2, HLA-B, WWOX, HLA-DQA2

Column: NIHMS69788-supplement-Table_SI2.xlsx-Table_SI2-3_3_1-I-Unnamed_14
Caption: scans (Methods), and find some candidate loci that replicate previously known and functionally-supported findings (**SI2:3.3.4-I**)
Genes (50): CSMD1, GRIN2A, NLRP5, LY86, PKD1L2, GRM6, BANP, CCDC146, RBFOX1, ARHGEF10, MICA, BTNL2, WNT7B, PDE1C, CDSN, NXN, HLA-DPA1, MICB, MUC22, SV2C, ABO, LGALS8, HLA-B, SGCZ, HLA-C, C6orf15, FHIT, ARHGAP8, ADAMTSL2, KANK1, PSORS1C1, STK32A, SH3RF3, DYNC2H1, ATP2C2, MTUS1, APIP, PCDH15, NTSR1, TRIML1, MYOM2, TAFA5, OLFM1, PRR5-ARHGAP8, SLC38A8, CPE, WWOX, SNX29, NECAB2, RNF150

Column: NIHMS69788-supplement-Table_SI2.xlsx-Table_SI2-3_3_1-I-Unnamed_16
Caption: scans (Methods), and find some candidate loci that replicate previously known and functionally-supported findings (**SI2:3.3.4-I**)
Genes (49): MICA, PDE1C, LTBP1, PSORS1C1, HLA-B, SNX29, NECAB2, SLC38A8, TESPA1, HLA-DPA1, DYNC2H1, KANK1, SNTG2, ZNF695, TUBA3C, MYOM2, TAFA5, ABO, CDSN, LY86, GRM6, PKD1L2, PRR5-ARHGAP8, PHOSPHO2-KLHL23, WWOX, ATP2C2, WNT7B, HLA-A, FHIT, CHRNB3, STK32A, MICB, PFKP, RBFOX1, TRIML1, SLC22A23, NTN4, PFKFB3, BTNL2, CRISPLD2, CSMD1, HLA-C, NLRP5, HLA-DQA2, ARHGAP8, NXN, PCDH15, MTUS1, MUC22

Column: NIHMS69788-supplement-Table_SI2.xlsx-Table_SI2-3_3_1-I-Unnamed_18
Caption: scans (Methods), and find some candidate loci that replicate previously known and functionally-supported findings (**SI2:3.3.4-I**)
Genes (49): KANK1, CPE, SNTG2, HLA-C, PRR5-ARHGAP8, WNT7B, TRIML1, HLA-G, STK32A, PDE1C, NLRP5, BTNL2, ATP2C2, PTPRD, TSBP1, HLA-DPA1, RBFOX1, NTN4, WWOX, FHIT, SNX29, HLA-B, MYOM2, DYNC2H1, OSTM1, PSORS1C1, MTUS1, NECAB2, ARHGAP8, PFKP, HLA-DQA2, AKR1E2, ABO, CDYL2, CDH4, CSMD1, LY86, PCDH15, ZNF385D, TAFA5, SH3RF3, GRIN2A, MICA, CYBRD1, SGCZ, MUC22, PKD1L2, MICB, HLA-A

Column: NIHMS69788-supplement-Table_SI2.xlsx-Table_SI2-3_3_1-I-Unnamed_20
Caption: scans (Methods), and find some candidate loci that replicate previously known and functionally-supported findings (**SI2:3.3.4-I**)
Genes (50): LGALS8, DYNC2H1, SNX29, MYOM2, CSMD1, MUC22, STK32A, NECAB2, SGCZ, SDK1, SNX19, JAKMIP3, TAFA5, MICA, TRIML1, SH3RF3, SNTG2, PFKFB3, SLC22A23, ATP2C2, FMN1, CNTN4, ADAMTSL2, PKD1L2, ABO, PTPRD, PKD1L1, MICB, KANK1, CDYL2, TESPA1, ARHGAP8, WNT7B, TMEM128, PDE1C, BTNL2, RBFOX1, CPE, NTN4, PGPEP1L, CDH4, ZNF385D, WWOX, AKR1E2, GRIN2A, PCDH15, NLRP5, SORCS2, CDH13, PRR5-ARHGAP8

Column: NIHMS69788-supplement-Table_SI2.xlsx-Table_SI2-3_3_1-I-Unnamed_22
Caption: scans (Methods), and find some candidate loci that replicate previously known and functionally-supported findings (**SI2:3.3.4-I**)
Genes (50): TRIML1, MICA, CNTN4, PRR5-ARHGAP8, GRM6, CPE, PDE1C, FHIT, C6orf15, MTUS1, NXN, ZNF766, CDYL2, BTNL2, DYNC2H1, MUC22, PFKP, HLA-DQA2, PCDH15, NECAB2, ATP2C2, SGCZ, CSMD1, HLA-C, AKR1E2, NTN4, HLA-DPA1, PGPEP1L, ABO, CRISPLD2, PKD1L2, SNX29, HLA-A, SNTG2, WWOX, HLA-B, ARHGAP8, CDH13, ADAMTS17, FAM20C, NLRP5, STK32A, MYOM2, PFKFB3, TAFA5, MICB, LTBP1, PSORS1C1, SLC38A8, RBFOX1

Column: NIHMS69788-supplement-Table_SI2.xlsx-Table_SI2-3_3_1-I-Unnamed_24
Caption: scans (Methods), and find some candidate loci that replicate previously known and functionally-supported findings (**SI2:3.3.4-I**)
Genes (50): MICB, HLA-C, TAFA5, HLA-DQA2, CDYL2, PFKFB3, CNTN4, GALNS, GNG7, ADAMTS17, PFKP, BTNL2, PCDH15, TNFRSF10D, SNTG2, KANK1, RBFOX1, ARHGAP8, PDE1C, MUC22, AKR1E2, TRIML1, LY86, HLA-B, NXN, CHODL, ENTREP2, MTUS1, CDH4, SNX29, PKD1L2, NLRP5, ATP2C2, ABO, HLA-DPA1, PRR5-ARHGAP8, CDH13, MICA, ZNF595, WWOX, NTN4, MYOM2, PSORS1C1, HLA-A, LUZP2, CSMD1, AFAP1, SGCZ, NECAB2, SLC38A8

Column: NIHMS69788-supplement-Table_SI2.xlsx-Table_SI2-3_7_1-1-Unnamed_4
Caption: scans (Methods), and find some candidate loci that replicate previously known and functionally-supported findings (**SI2:3.3.4-I**)
Genes (60): C5orf47, ENTREP2, MYO3B, NOL6, MMP2, LRIG1, UNC13C, OCA2, CYP26B1, GALNT18, ICE2, ABCA12, CTNNA3, PHKB, FADS2, HLA-DPA1, CPSF7, CNTNAP2, ADAMTS2, HERC2, ITGAE, CD226, NKAIN2, TLR1, MUC2, SLC45A2, NEDD4L, ITGA6, PLCH2, KLRD1, EEF2K, VAV2, PPP2R2C, SPNS3, SLC9A9, MTFMT, ADGRL2, SLC24A5, CPT1A, KCNK2, CNTN5, EDAR, POU2F3, BNC2, UACA, TLE1, RBFOX3, HRAS, NXNL2, ZCCHC14, CABP1, DNAH2, PIK3CD, PDE4B, GLB1, CCDC138, PBX1, PRDM7, GPR158, GPR75-ASB3

Column: NIHMS69788-supplement-Table_SI2.xlsx-Table_SI2-3_7_2-I-Unnamed_19
Caption: scans (Methods), and find some candidate loci that replicate previously known and functionally-supported findings (**SI2:3.3.4-I**)
Genes (20): SAMD15, SLC45A2, ABCC11, DUOX2, PRSS53, CER1, ABCC12, PLEKHM2, ALMS1, KRT13, MYO18B, TBC1D30, ZNF789, ACKR1, RPP38, NR5A1, TMEM216, LLGL2, EDAR, SLC24A5

Column: NIHMS69788-supplement-Table_SI2.xlsx-Table_SI2-3_7_2-II-Unnamed_19
Caption: scans (Methods), and find some candidate loci that replicate previously known and functionally-supported findings (**SI2:3.3.4-I**)
Genes (20): EDAR, TATDN2, SLC45A2, FLNB, SLC24A5, ABCC11, ZNF35, GRIN3B, RYK, PCDH15, PLCB2, PRSS53, POU2F3, ZNF646, COL6A6, TLR1, MC1R, TTN, HERC1, B9D1

Column: NIHMS69788-supplement-Table_SI2.xlsx-Table_SI2-3_7_2-III-Unnamed_20
Caption: scans (Methods), and find some candidate loci that replicate previously known and functionally-supported findings (**SI2:3.3.4-I**)
Genes (15): DNAAF4, SLC6A18, GGT6, FAM187B, PLA2G2C, SLFN13, MUC19, CENPM, FLG2, OR1B1, ANKDD1B, OR5AR1, ZAN, SLC22A10, TTC22

Column: NIHMS69788-supplement-Table_SI2.xlsx-Table_SI2-3_7_2-IV-Unnamed_20
Caption: scans (Methods), and find some candidate loci that replicate previously known and functionally-supported findings (**SI2:3.3.4-I**)
Genes (17): PKD1L2, FAM187B, ZAN, CC2D2A, TTC22, ANKDD1B, OR1B1, PLA2G2C, MUC19, GGT6, CENPM, SLC22A24, FLG2, IL17RB, SLC6A18, SLC22A10, SLFN13

Column: NIHMS69788-supplement-Table_SI2.xlsx-Table_SI2-3_7_3-III-Unnamed_3
Caption: scans (Methods), and find some candidate loci that replicate previously known and functionally-supported findings (**SI2:3.3.4-I**)
Genes (333): SLC15A2, EDAR, CCNT2, CTBP1, PDE3B, ITFG1, LRCH3, CACNA1C, CXCR2, BRI3, ASH2L, MGAT4C, B4GALT7, XRCC4, SLC24A1, FBXW7, CYP4A11, CCDC138, CPSF3, HECW2, CHMP3, TAF4B, CCNF, MYO5A, DAG1, TRUB2, CDK5RAP1, SLC12A1, EARS2, UBXN4, CRISP2, POLD4, DENND4A, SLC39A1, SCOC, AGO3, DBT, BLTP3B, CCDC150, TMEM127, NSD3, MTOR, SND1, CCDC34, BAG4, CTBS, PSD2, PTPRM, FBXW2, DLG1, NAV2, VPS37C, POLN, RBFOX2, ARPC2, DARS1, CLSPN, KDM3A, HSD11B2, GTF2I, DDX42, PIP, GPC5, RXFP1, SMARCC1, R3HDM1, ERAP1, ELOVL7, C1orf216, ACVR2B, UBFD1, RBM39, PDAP1, SLC35G2, SIX1, NRG1, ZRANB3, NDUFS8, TNPO1, POU2F2, TMEM33, PHTF1, ACY3, ITPRIPL1, VWCE, TPK1, BTBD10, ZNF789, PGK2, HAGH, TRIM65, M1AP, PSMA8, VPS29, LIMS1, FBXO42, GANC, CYP4X1, DEDD2, NAA25, HACD2, KMT5B, PPP3CB, ALDH2, TCTN2, PCCB, NMUR1, LCT, ALDH3B2, HEMGN, HP1BP3, SMURF2, CRAT, GRK2, UGT2A3, TMEM216, CATSPERG, CFAP70, SLC5A1, USP32, TMEM116, PHF20, SH2B3, ACTR5, RIPOR1, DENND4B, INTS14, SIX4, PDPK1, DRC9, MEGF9, HYCC2, RSBN1, EEIG1, TRAF2, FBXW5, BCAS3, AP1G1, ABHD18, DDX46, SS18, CPLANE2, CYB561A3, PRKDC, HSD17B6, DIP2B, ADH7, SLC25A12, LRP5, COL6A6, TERB2, PTPN11, PTPN22, NFS1, MOGS, RCC1, DDHD2, AGO4, ABCC11, TTC31, BRAP, CCDC142, ATXN7, EIF4E, ZKSCAN5, ATP6V0A2, METAP1, DDB1, SPRED3, TRMO, EIF4G3, RANBP10, DNAJB12, ZNF526, MEIOB, ADAT1, RNF212, TMED2, ME1, REEP1, SNX1, SCFD1, MCM6, CENPP, LONP2, IGHMBP2, C8G, HS2ST1, NAA15, PHACTR4, ARPC1A, CUX2, HIF1A, MAGI3, HERC2, ELMO1, PIGL, NSRP1, OR6V1, POMK, PSMD8, FNIP2, MICU1, PKDREJ, PHLPP2, ALDH3B1, UBE2D2, CCNL2, PRKD1, VARS2, PHKB, TBC1D24, TRPV5, GTF2H3, BACH1, SEMA4F, GTF3C3, HGSNAT, NGLY1, PPARA, ZNF337, RTTN, RAB33B, CPSF7, DPYSL5, TRMU, EIF2B1, YIF1B, RAB3GAP1, HPSE2, NCK1, SSH3, HECTD4, ITGAE, TLR5, ZDHHC1, TTC38, BUD31, CCDC57, TAB1, FAM216A, COA4, PSMB2, KPNA7, SEC24A, DOCK2, SUSD4, UBE2L3, MAMDC2, IAH1, TRIM23, ENKD1, SSBP2, POLG2, CBFA2T2, CEP95, POU2F1, PSMC5, CLGN, POTEA, EXOG, TCIRG1, SMARCD2, ANKRD13D, ERBB4, TFAP2E, GAL, NUP35, ADAM17, CCDC181, ATF1, SNAPC1, CCDC47, IMMT, CIAO1, FOXO3, PPWD1, SLC24A5, OCA2, ALLC, RARS2, HOOK3, DENND1A, TMEM87A, CD226, FOXE1, UGT2B7, NCOR1, MNAT1, COQ4, ATP6V0D1, MXRA8, ACOT12, EPHB6, TYRP1, DCAF4L1, MRPL21, WDR20, RTN3, ROBO1, CHKA, TEDC2, RERE, TFDP2, RFX2, LRRC36, BAIAP2L1, ATL3, MAEA, MAPKAPK5, AGO1, GPN3, DDR1, PATL1, USP54, MFSD8, SNRNP200, GFOD2, DIPK1A, USP31, H2BC15, FNTA, CNFN, CIC, TMEM138, SWI5, ST3GAL5, RAD9B, UIMC1, ATXN2, ZBED8L, ADH1C, FCHO2

Column: NIHMS69788-supplement-Table_SI2.xlsx-Table_SI2-3_7_4-I-Unnamed_2
Caption: scans (Methods), and find some candidate loci that replicate previously known and functionally-supported findings (**SI2:3.3.4-I**)
Genes (8): SLC45A2, CENPM, SH2B3, ACKR1, CC2D2A, SLC24A5, BNC2, LCT
